Paper: PMC12139327
Gene lists read by software from the paper's tables and supplementary files (Rummagene). Names were converted to human gene symbols, whatever the organism studied; row order is not kept.

Column: 12913_2025_Article_12960.nxml-Table_6-Composite_Measures
Genes (8): ATP5PF F10 F2 F3 F5 F7 F8 F9
